Paper: PMC4985440
Source: Rummagene, which extracts columns of genes from supplementary tables. Genes are given as human symbols even where the study used another organism, and not in the table's order.

Column: v1.xml-Table_1-Gene_Symbol
Genes (37): CASP1, CASP3, CCL11, CCL2, CCL3, CCL5, CCR1, CCR2, CCR3, CCR5, CX3CL1, CX3CR1, CXCL10, IL10, IL11, IL13, IL15, IL16, IL18, IL1R1, IL1R2, IL2, IL33, IL4, IL5, IL6, IL6R, IRF1, IRF2, IRF3, IRF4, IRF6, IRF7, IRF8, IRF9, TLR4, TNF

Column: v1.xml-Table_2-Gene_Symbol
Genes (14): CASP3, CCL11, CCL3, CCL5, CCR2, CX3CL1, CX3CR1, IL2, IL5, IRF4, IRF7, IRF9, TLR4, TNF

Column: v1.xml-Table_3-Gene_Symbol
Genes (9): CASP1, CCL2, CCL5, CCR5, CX3CR1, IL18, IL1R2, TLR4, TNF

Column: v1.xml-Table_4-Gene_Symbol
Genes (10): CASP3, CCL2, CCR5, CX3CR1, IL33, IL5, IL6, IRF1, IRF6, TNF
